Paper: PMC4664757 (part 9 of 13)
Source: Rummagene, which extracts columns of genes from supplementary tables. Genes are given as human symbols even where the study used another organism, and not in the table's order.

Column: mmc1.xlsx-R10H20_22-Indian; mmc1.xlsx-R10H20_22-Human
Genes (144): ABHD12, ACO2, ACOT8, ACSS2, ADNP, APMAP, APOBEC3B, APOBEC3H, ARFGAP3, ATXN10, BCAS4, BCL2L1, BLCAP, BPIFA3, BPIFB1, BPIFB3, BPIFB4, CD40, CERK, COMT, CPNE1, CRKL, CRYBB2, CSE1L, CSNK1E, CSNK2A1, CST11, CTNNBL1, CYB5R3, CYTH4, DEFB116, DEFB121, DLGAP4, DOK5, DRG1, DSTN, DTD1, EDEM2, EIF2S2, ELFN2, ELMO2, EP300, ESS2, EWSR1, FBXO7, FKBP1A, GDAP1L1, GID8, GNAZ, GNB1L, GRAP2, GTPBP1, GUCD1, HDHD5, HIRA, HM13, HSCB, IFT52, ISX, KCNB1, KIF3B, KLHL22, LARGE1, MANBAL, MAPRE1, MATN4, MAVS, MCAT, MCM8, MKKS, MORC2, NCOA5, NF2, NRSN2, NSFL1C, PABPC1L, PAK5, PCNA, PCSK2, PEDS1, PFDN4, PITPNB, PIWIL3, PKIG, PLCB1, POLDIP3, POLR2F, POLR3F, PPARA, PTPN1, PYGB, RAB22A, RALGAPA2, RBFOX2, RBM12, RBM38, RIMS4, RPRD1B, RRP7A, RTF2, SAMM50, SDC4, SERPIND1, SF3A1, SLC25A17, SNAP25, SNRPB, SNRPD3, SNX5, SPATA2, SPECC1L, SRC, STAU1, STK4, STX16, SYN3, SYNGR1, TAB1, TEF, TGIF2, TIMP3, TM9SF4, TMEM184B, TMX4, TOM1, TOMM22, TOP1, TRMT6, TST, UBE2L3, UBE2V1, UFD1, VAPB, VPS16, VSTM2L, WFDC11, XBP1, YTHDF1, YWHAB, ZDHHC8, ZFP64, ZHX3, ZMAT5, ZNF343

Column: mmc1.xlsx-R11H12-Indian_Gene
Genes (223): ABCB9, ACADS, ACVR1B, ADAMTS20, ADIPOR2, AGAP2, AQP2, ASB8, ASIC1, ATF1, ATP5F1B, BORCS5, BRAP, CACNB3, CAND1, CBX5, CCDC174, CCDC92, CCT2, CD4, CD63, CD9, CDK17, CDK4, CHST11, CLEC12B, CLEC1A, CLEC2B, CLEC6A, CLEC9A, CLSTN3, CMAS, CNOT2, CNTN1, COPS7A, CORO1C, COX14, CRADD, CREBL2, CRY1, CTDSP2, CYP27B1, DDX23, DRAM1, DRC2, DUSP6, DYRK2, EIF4B, ELK3, EMG1, ENO2, EPS8, EPYC, ESYT1, ETFBKMT, ETFRF1, ETV6, FAABTP, FAM222A, FAR2, FBXL14, FGFR1OP2, GABARAPL1, GALNT4, GAPDH, GARIN6, GIT2, GLIPR1, GLT8D2, GXYLT1, HCAR1, HCFC2, HEBP1, HIGD1C, HNRNPA1, HSD17B6, HSP90B1, HSPB8, IGF1, IPO8, IRAK4, ISCU, KCTD10, KLRC2, KLRC3, KLRD1, KLRF1, KRAS, KRR1, KRT7, KRT8, LACRT, LDHB, LEMD3, LMO3, LPCAT3, LRP6, LSM3, LTBR, LUM, MAGOHB, MANSC1, MAP3K12, MAPKAPK5, MDM2, MED13L, MED21, METAP2, MLF2, MRPS35, MSRB3, MYL6, MYL6B, NDUFA12, NECAP1, NELL2, NFE2, NFYB, NTN4, NUDT4, NUP107, NUP37, OAS1, OLR1, OR6C4, OSBPL8, PARP11, PCED1B, PDE1B, PEBP1, PHB2, PHC1, PIP4K2C, PIWIL1, PLXNC1, POC1B, POLR3B, PPFIA2, PPFIBP1, PPP1CC, PPP1R12A, PPP1R1A, PPTC7, PRDM4, PRKAB1, PRKAG1, PRR13, PTGES3, PTHLH, PTPN11, PTPRQ, RAB35, RACGAP1, RAP1B, RASSF8, RBMS2, RDH16, RERG, RFC5, RFLNA, RFX4, RIMKLB, RNF10, RNF34, RNF41, RPAP3, RPLP0, RPN1, RUVBL1, SART3, SCYL2, SEC61A1, SLC11A2, SLC25A3, SLC35E3, SLC38A1, SLC38A2, SLC4A8, SLC6A6, SLCO1A2, SLCO1B3, SMUG1, SP1, SPPL3, SPRYD4, SSPN, STAC3, STAT2, STAT6, STK38L, STYK1, SVOP, TBK1, TCP11L2, TESC, TESPA1, TFCP2, THAP2, TMBIM6, TMCC1, TMEM106C, TMEM117, TMPO, TPH2, TPRA1, TRAFD1, TSPAN11, UBE2N, UNC119B, USP15, USP30, USP5, VAMP1, VEZT, VPS33A, VWF, WBP11, WIF1, XPOT, YAF2, ZCRB1, ZDHHC17, ZNF664

Column: mmc1.xlsx-R11H12-Human_Gene
Genes (654): A2ML1, AAAS, AACS, ABCB9, ABCC9, ABCD2, ABTB3, ACACB, ACAD10, ACADS, ACRBP, ACSM4, ACSS3, ACTR6, ACVR1B, ADAMTS20, ADCY6, ADGRD1, ADIPOR2, AEBP2, AKAP3, ALDH1L2, ALDH2, AMN1, ANAPC5, ANAPC7, ANKRD33, ANKRD52, ANKS1B, ANO2, ANO4, ANO6, ANP32D, APAF1, APOBEC1, APOF, APOLD1, APPL2, AQP5, ARF3, ARHGDIB, ARID2, ART4, ASIC1, ATF1, ATF7, ATF7IP, ATG101, ATP23, ATP2B1, ATP5MC2, ATP6V0A2, ATXN2, B4GALNT1, B4GALNT3, BAZ2A, BBS10, BCAT1, BCL2L14, BCL7A, BEST3, BICD1, BICDL1, BIN2, BLTP3B, BMAL2, BORCS5, BRAP, BRI3BP, BTG1, C12orf42, C12orf43, C12orf56, C12orf60, C12orf75, C1QL4, C1R, C1RL, C2CD5, CACNA1C, CACNA2D4, CACNB3, CALCOCO1, CAMKK2, CAND1, CAPRIN2, CAPS2, CBX5, CCDC38, CCDC60, CCDC62, CCDC63, CCDC77, CCDC91, CCDC92, CCND2, CCNT1, CCT2, CD163L1, CD4, CD9, CDK17, CDKN1B, CELA1, CEP290, CEP83, CERS5, CFAP251, CFAP73, CHD4, CHPT1, CHST11, CIT, CKAP4, CLEC12A, CLEC1A, CLEC2A, CLEC2B, CLEC4E, CLEC7A, CLEC9A, CLIP1, CMKLR1, CNOT2, CNPY2, CNTN1, COL2A1, COPS7A, COQ5, CORO1C, COX14, CPM, CPNE8, CPSF6, CRACR2A, CRADD, CREBL2, CRY1, CS, CSRNP2, CTDSP2, CUX2, DAZAP2, DBX2, DCN, DCP1B, DCTN2, DDX11, DDX23, DDX54, DDX55, DENND5B, DENR, DEPDC4, DERA, DHX37, DIP2B, DNAH10, DNAI7, DNAJC14, DNAJC22, DNM1L, DPY19L2, DRAM1, DRC10, DTX1, DTX3, DUSP16, DUSP6, DYNLL1, DYRK2, DYRK4, E2F7, EEA1, EEF1AKMT3, ELK3, EMP1, EPS8, EPYC, ERBB3, ERC1, ERGIC2, ERP27, ESPL1, ETNK1, ETV6, FAIM2, FAM186A, FAM216A, FAM222A, FAM234B, FAR2, FBXL14, FBXO21, FBXW8, FERRY3, FGD4, FGD6, FGF23, FGF6, FGFR1OP2, FKBP11, FMNL3, FOXM1, FRS2, GALNT6, GALNT8, GAS2L3, GCN1, GDF11, GIT2, GLIPR1L1, GLIPR1L2, GLS2, GLT1D1, GLT8D2, GNB3, GNPTAB, GNS, GPD1, GPR19, GPRC5A, GPRC5D, GRIN2B, GRIP1, GSG1, GTSF1, GUCY2C, GXYLT1, GYS2, HAL, HCAR3, HCFC2, HDAC7, HEBP1, HECTD4, HELB, HIGD1C, HIP1R, HMGA2, HNF1A, HNRNPA1, HOXC13, HOXC8, HPD, HRK, HSD17B6, HSP90B1, HSPB8, HVCN1, IFFO1, IFT81, IGF1, IKBIP, IKZF4, IL22, IL26, ING4, INHBE, INTS13, IPO8, IQSEC3, IRAG2, IRAK3, IRAK4, ITGA5, ITGA7, ITPR2, KCNA6, KCNC2, KCNJ8, KCNMB4, KCTD10, KDM2B, KDM5A, KICS2, KIF21A, KIF5A, KITLG, KLHL42, KLRC1, KLRF1, KLRG1, KMT2D, KMT5A, KNTC1, KRAS, KRT3, KRT5, KRT6A, KRT7, KRT71, KRT74, KRT75, KRT77, KRT78, KRT79, KRT8, KRT80, KRT82, KRT83, KRT84, KSR2, LARP4, LDHB, LEMD3, LETMD1, LGR5, LHX5, LIMA1, LIN7A, LMBR1L, LMNTD1, LMO3, LPAR5, LRIG3, LRP1, LRP6, LRRC43, LRRIQ1, LRRK2, LRTM2, LTA4H, LTBR, LUM, LYLDT1, MAGOHB, MANSC1, MAPKAPK5, MCRS1, MDM2, MED13L, MED21, METAP2, METTL25, MFAP5, MGAT4C, MGST1, MLXIP, MON2, MORN3, MPHOSPH9, MRPL42, MRPS35, MSRB3, MTERF2, MTRFR, MUC19, MVK, MYBPC1, MYG1, MYL2, MYL6, MYL6B, MYO1A, MYO1H, NAA25, NAB2, NACA, NAP1L1, NAV3, NCAPD2, NCKAP1L, NCKAP5L, NCOR2, NDUFA12, NDUFA9, NEDD1, NELL2, NEUROD4, NFE2, NFYB, NINJ2, NOS1, NR1H4, NR2C1, NR4A1, NT5DC3, NTF3, NTN4, NUAK1, NUDT4, NUDT4B, NUP107, NUP37, NXPH4, OAS2, OAS3, OASL, OLR1, OR6C76, ORAI1, OS9, OSBPL8, OTOGL, OVCH1, P2RX4, P2RX7, P3H3, PA2G4, PAH, PAN2, PARP11, PARPBP, PAWR, PCBP2, PCED1B, PDE1B, PDE3A, PDZRN4, PEX5, PFDN5, PFKM, PHETA1, PHLDA1, PIK3C2G, PITPNM2, PKP2, PLBD1, PLBD2, PLCZ1, PLEKHA5, PLEKHG7, PLXNC1, POC1B, POLR3B, POU6F1, PPFIA2, PPFIBP1, PPHLN1, PPM1H, PPP1CC, PPP1R12A, PPP1R1A, PPTC7, PRDM4, PRH1, PRICKLE1, PRIM1, PRKAB1, PRMT8, PRPF40B, PSMD9, PTGES3, PTPN11, PTPRB, PTPRO, PTPRQ, PTPRR, PUS7L, PWP1, PXN, PYM1, PYROXD1, PZP, R3HDM2, RAB3IP, RACGAP1, RAD51AP1, RAD52, RAD9B, RAN, RAP1B, RAPGEF3, RASAL1, RASSF3, RASSF8, RASSF9, RBM19, RBMS2, RECQL, REDIC1, RERG, RERGL, RESF1, RFC5, RFLNA, RFX4, RHNO1, RHOF, RIC8B, RILPL1, RILPL2, RIMBP2, RIMKLB, RLIG1, RNF10, RNF34, RNFT2, RPAP3, RPH3A, RPL6, RPLP0, RSRC2, RXYLT1, SARNP, SART3, SAXO6, SBNO1, SCAF11, SCARB1, SCN8A, SCNN1A, SCYL2, SDR9C7, SDS, SDSL, SENP1, SETD1B, SFSWAP, SH2B3, SINHCAF, SLC11A2, SLC15A5, SLC16A7, SLC17A8, SLC2A13, SLC2A14, SLC2A3, SLC38A1, SLC38A2, SLC38A4, SLC39A5, SLC41A2, SLC4A8, SLC5A8, SLC61A1, SLC6A12, SLC6A13, SLC6A15, SLC8B1, SLCO1A2, SLCO1B1, SLCO1C1, SMARCC2, SMARCD1, SMCO2, SMCO3, SMUG1, SNRPF, SOAT2, SOX5, SP1, SP7, SPATS2, SPIC, SPMIP11, SPPL3, SPRING1, SPRYD4, SRGAP1, SRRM4, SSH1, SSPN, ST8SIA1, STAB2, STAC3, STK38L, STRAP, STYK1, SUDS3, SVOP, SYT1, SYT10, TAC3, TAFA2, TAMALIN, TAOK3, TAS2R30, TBC1D15, TBC1D30, TBK1, TBX3, TBX5, TCP11L2, TCTN1, TDG, TEAD4, TESC, TESPA1, TFCP2, THAP2, TIGAR, TIMELESS, TM7SF3, TMBIM4, TMBIM6, TMCC3, TMED2, TMEM116, TMEM117, TMEM120B, TMEM132B, TMEM132C, TMEM132D, TMEM233, TMEM263, TMEM52B, TMPO, TMPRSS12, TMT1A, TMTC1, TMTC2, TMTC3, TNFRSF1A, TNS2, TPCN1, TPH2, TRAFD1, TRHDE, TRPV4, TSFM, TSPAN11, TSPAN9, TUBA1C, TULP3, TWF1, TXNRD1, UBC, UBE2N, UBE3B, UNG, UQCC6, USP15, USP30, USP44, UTP20, VDR, VEZT, VPS29, VPS37B, VSIG10, VWF, WASHC3, WASHC4, WBP11, WIF1, WNK1, WNT1, WNT5B, WSB2, WSCD2, XPOT, YAF2, YBX3, ZBTB39, ZC3H11D, ZCCHC8, ZDHHC17, ZFC3H1, ZNF384, ZNF385A, ZNF641, ZNF664

Column: mmc1.xlsx-R11H12-Indian; mmc1.xlsx-R11H12-Human
Genes (153): ABCB9, ACADS, ACVR1B, ADAMTS20, ADIPOR2, ATF1, BORCS5, BRAP, CACNB3, CAND1, CBX5, CCDC92, CCT2, CD4, CD9, CDK17, CHST11, CLEC1A, CLEC2B, CLEC9A, CNOT2, CNTN1, COPS7A, CORO1C, COX14, CRADD, CREBL2, CRY1, CTDSP2, DDX23, DRAM1, DUSP6, DYRK2, ELK3, EPS8, EPYC, ETV6, FAM222A, FAR2, FBXL14, FGFR1OP2, GIT2, GLT8D2, GXYLT1, HCFC2, HEBP1, HIGD1C, HNRNPA1, HSD17B6, HSP90B1, HSPB8, IGF1, IPO8, IRAK4, KCTD10, KLRF1, KRAS, KRT7, KRT8, LDHB, LEMD3, LMO3, LRP6, LTBR, LUM, MAGOHB, MANSC1, MAPKAPK5, MDM2, MED13L, MED21, METAP2, MRPS35, MSRB3, MYL6, MYL6B, NDUFA12, NELL2, NFE2, NFYB, NTN4, NUDT4, NUP107, NUP37, OLR1, OSBPL8, PARP11, PDE1B, PLXNC1, POC1B, POLR3B, PPFIA2, PPFIBP1, PPP1CC, PPP1R12A, PPP1R1A, PPTC7, PRDM4, PRKAB1, PTGES3, PTPN11, PTPRQ, RACGAP1, RAP1B, RASSF8, RBMS2, RERG, RFC5, RFLNA, RFX4, RIMKLB, RNF10, RNF34, RPAP3, RPLP0, SART3, SCYL2, SLC11A2, SLC38A1, SLC38A2, SLC4A8, SLCO1A2, SMUG1, SP1, SPPL3, SPRYD4, SSPN, STAC3, STK38L, STYK1, SVOP, TBK1, TCP11L2, TESC, TFCP2, THAP2, TMBIM6, TMEM117, TMPO, TPH2, TRAFD1, TSPAN11, UBE2N, USP15, USP30, VEZT, VWF, WBP11, WIF1, XPOT, YAF2, ZDHHC17, ZNF664

Column: mmc1.xlsx-R12_13H2-Indian_Gene
Genes (251): ACKR3, ACTR2, ACVR1, ACVR1C, ADCY3, ADD2, AFTPH, AGAP1, ANXA4, AOX1, ARHGAP15, ARHGAP25, ARL6IP6, ARPC2, ASB1, ASB3, ATG16L1, ATG9A, ATP6V1E2, ATRAID, BBS5, BCS1L, BMPR2, BOLA3, BOLL, C1D, C1QL2, CAB39, CACNB4, CAPG, CAVIN2, CCT7, CD28, CDC42EP3, CERS6, CFAP36, CHAC2, CHST10, CMKLR2, CNPPD1, CNRIP1, COA5, COL3A1, COPS7B, CREB1, CREG2, CRYGA, CRYGC, CSRNP3, CTLA4, CTNNA2, CUL3, CYBRD1, CYP1B1, CYP27A1, CYRIA, DDX1, DNAAF10, DNAJB2, DNAJC10, DNAJC27, DPP10, DPP4, DYNC1I2, EHBP1, EHD3, EIF2AK2, EIF4E2, EIF5B, EMILIN1, EMX1, EPCAM, EPHA4, ERCC3, ERLEC1, EVA1A, FAM161A, FAM168B, FBXO11, FOSL2, FOXN2, GCFC2, GFPT1, GGCX, GMPPA, GORASP2, GPC1, GPD2, GTF3C3, HADHA, HPCAL1, HSPD1, HTRA2, HYCC2, IAH1, ICOS, IDH1, IFIH1, IFT172, IKZF2, IL1A, IL1R2, IMPACT, ING5, INPP4A, INSIG2, ITGA6, ITGAV, KANSL3, KCNG3, KCNIP3, KCNJ3, KIF3C, KLHL23, LANCL1, LBH, LYPD6, MAT2A, MBD5, MCM6, METTL21A, MFSD6, MGAT4A, MMADHC, MOB4, MPHOSPH10, MREG, MRPL33, MRPS9, MSH6, MSTN, MTA3, MTX2, MXD1, MYO1B, MYT1L, MZT2B, NAB1, NCKAP1, NFE2L2, NHEJ1, NIF3L1, NMI, NOP58, NUP35, NYAP2, ODC1, OLA1, ORMDL1, PAIP2B, PDE1A, PDE6D, PDIA6, PELI1, PEX13, PHOSPHO2, PID1, PKP4, PLCL1, PNO1, POLE4, POLR1B, POLR2D, PPIG, PPM1B, PPP1CB, PREB, PREPL, PRKCE, PRKD3, PRKRA, PSMD1, PSMD14, PTPN4, PTRHD1, QTMAN, RAB1A, RALB, RASGRP3, RETREG2, RFTN2, RND3, RNF103, ROCK2, RPIA, RPL37A, RSAD2, RTKN, RTN4, SCG2, SELENOI, SEMA4C, SERTAD2, SESTD1, SF3B1, SH3BP4, SLC19A3, SLC20A1, SLC25A12, SLC39A10, SLC4A10, SLC5A6, SLC8A1, SNRNP27, SNRPG, SOCS5, SPATS2L, SPOPL, SPRED2, SPTBN1, SRSF7, ST3GAL5, STAMBP, STARD7, STAT1, STK16, STRADB, SUMO1, TACR1, TANK, TEX261, TFPI, TIA1, TM4SF20, TMBIM1, TMEM177, TMEM182, TNFAIP6, TP53I3, TRAK2, TRIM54, TSLIG3A, TTC32, TTL, TXNDC9, TYW5, UBE2E3, UBE2F, UGP2, UGT1A1, UNC50, USP39, VAMP5, VAMP8, VPS54, WDSUB1, XPO1, XRCC5, YIPF4, YPEL5, ZC3H15

Column: mmc1.xlsx-R12_13H2-Human_Gene
Genes (893): AAK1, AAMP, ABCA12, ABCB11, ABCB6, ABCG5, ABCG8, ABHD1, ABI2, ACADL, ACMSD, ACOXL, ACP1, ACSL3, ACTG2, ACTR2, ACTR3, ACVR1, ACVR1C, ACVR2A, ACYP2, ADAM17, ADAM23, ADCY3, ADD2, ADGRF3, AFF3, AFTPH, AGAP1, AGBL5, AGFG1, AGPS, AKAP19, ALK, ALKAL2, ALLC, ALMS1, ALS2, AMER3, AMMECR1L, ANAPC1, ANKAR, ANKMY1, ANKRD30BL, ANKRD36, ANKRD36B, ANKRD44, ANKRD53, ANKZF1, ANTXR1, ANXA4, AOX1, AP1S3, APLF, APOB, AQP12A, ARHGAP15, ARHGAP25, ARHGEF33, ARL5A, ARL6IP6, ARMC9, ARPC2, ASAP2, ASB1, ASB18, ASB3, ASIC4, ASNSD1, ASXL2, ATAD2B, ATF2, ATG16L1, ATG4B, ATG9A, ATIC, ATL2, ATOH8, ATP5MC3, ATP6V1B1, ATP6V1C2, ATP6V1E2, AUP1, B3GALT1, B3GNT2, BABAM2, BARD1, BAZ2B, BCL11A, BIN1, BIRC6, BMP10, BMPR2, BOLA3, BOLL, BUB1, C1QL2, C2orf15, C2orf42, C2orf66, C2orf69, C2orf72, C2orf76, C2orf78, C2orf80, C2orf81, C2orf92, CAB39, CACNB4, CAD, CALCRL, CALM2, CAMKMT, CAPG, CAPN13, CAPN14, CARF, CASP10, CASP8, CATIP, CATSPERT, CAVIN2, CCDC121, CCDC138, CCDC141, CCDC148, CCDC150, CCDC85A, CCDC88A, CCDC93, CCNT2, CCNYL1, CCT4, CCT7, CD207, CD28, CDC42EP3, CDK15, CDKL4, CEBPZ, CENPA, CENPO, CEP68, CERKL, CERS6, CFAP210, CFAP221, CFAP36, CFAP65, CFLAR, CGREF1, CHN1, CHRNG, CHST10, CIAO1, CIB4, CIMIP2C, CIMIP6, CIRSR, CKAP2L, CLASP1, CLHC1, CLIP4, CLK1, CMKLR2, CMPK2, CNGA3, CNNM4, CNOT11, CNOT9, CNRIP1, CNTNAP5, COA5, COBLL1, COL3A1, COL4A3, COL4A4, COL5A2, COL6A3, COLEC11, COMMD1, COPS7B, COPS8, CPO, CPS1, CPSF3, CRACDL, CREB1, CREG2, CRIM1, CRIPT, CSRNP3, CTDSP1, CTLA4, CTNNA2, CUL3, CWC22, CYBRD1, CYP1B1, CYP20A1, CYP26B1, CYP27A1, CYP27C1, CYRIA, CYS1, CYTIP, D2HGDH, DAPL1, DARS1, DAW1, DBI, DCAF17, DCDC2C, DCTN1, DDX1, DDX18, DEMA1, DGKD, DGUOK, DHRS9, DHX57, DIS3L2, DLX1, DLX2, DNAAF10, DNAH6, DNAH7, DNAJC10, DNAJC27, DNER, DNMT3A, DOCK10, DOK1, DPP10, DPP4, DPY30, DPYSL5, DQX1, DRC1, DRC11, DTNB, DTYMK, DYNC1I2, DYNC2LI1, DYSF, DYTN, E2F6, ECRG4, EFEMP1, EFHD1, EFR3B, EHBP1, EHD3, EIF2AK2, EIF2AK3, EIF4E2, EIF5B, EIPR1, ELMOD3, EMILIN1, EML4, EML6, EPAS1, EPB41L5, EPC2, EPCAM, EPHA4, ERBB4, ERCC3, ERFE, ERLEC1, ESPNL, ETAA1, EVA1A, EXOC6B, FAHD2B, FAM117B, FAM124B, FAM161A, FAM171B, FAM228B, FANCL, FAP, FARP2, FARSB, FASTKD2, FBXO11, FBXO36, FEZ2, FHL2, FIGLA, FIGN, FKBP1B, FKBP7, FLACC1, FMNL2, FN1, FNDC4, FOSL2, FOXN2, FRZB, FSHR, FSIP2, FTCDNL1, FZD5, FZD7, G6PC2, GALM, GALNT13, GALNT14, GALNT3, GALNT5, GAREM2, GCA, GCC2, GCFC2, GCG, GCKR, GEN1, GFPT1, GIGYF2, GKN1, GKN2, GLB1L, GLI2, GLS, GMCL1, GNLY, GORASP2, GPAT2, GPATCH11, GPC1, GPD2, GPR155, GPR35, GPR39, GPR75-ASB3, GRB14, GREB1, GRHL1, GTF2A1L, GTF3C2, GTF3C3, GULP1, GYPC, HAAO, HADHA, HADHB, HAT1, HDAC4, HDLBP, HEATR5B, HECW2, HES6, HIBCH, HJURP, HK2, HNMT, HNRNPA3, HNRNPLL, HOXD1, HOXD13, HOXD3, HOXD9, HPCAL1, HS1BP3, HS6ST1, HSPE1-MOB4, HTR2B, HYCC2, ICA1L, ICOS, IDH1, IFIH1, IFT172, IFT54, IGFBP2, IGFBP5, IHH, IKZF2, IL18R1, IL1A, IL1B, IL1R1, IL1R2, IL33R, IL36B, IL36G, IL36R, ILKAP, IMMT, ING5, INHBB, INO80D, INPP1, INPP4A, INPP5D, INSIG2, IRS1, ITGA4, ITGA6, ITGAV, ITGB1BP1, ITGB6, ITM2C, ITSN2, IWS1, KANSL1L, KCMF1, KCNG3, KCNH7, KCNJ3, KCNK12, KCNS3, KCTD18, KDM3A, KHK, KIAA2012, KIDINS220, KIF1A, KIF3C, KIF5C, KLF7, KLHL23, KLHL29, KLHL41, KYNU, LANCL1, LAPTM4A, LBH, LCLAT1, LCT, LDAH, LGALSL, LHCGR, LIMS1, LIMS2, LIMS3, LNPK, LONRF2, LOXL3, LPIN1, LRATD1, LRP1B, LRP2, LRPPRC, LRRFIP1, LRRTM4, LTBP1, LY75, LY75-CD302, LYPD1, LYPD6, LYPD6B, M1AP, MAL, MAP2, MAP3K19, MAP3K2, MAP3K20, MAP4K3, MAP4K4, MAPRE3, MARCO, MARS2, MATN3, MBD5, MBOAT2, MCFD2, MCM6, MDH1B, MEIS1, MEMO1, MERTK, METAP1D, METTL21A, METTL8, MFF, MFSD6, MGAT4A, MGAT5, MITD1, MLPH, MMADHC, MOB1A, MOB4, MOGAT1, MORN2, MPP4, MPV17, MREG, MROH2A, MRPL30, MRPS5, MRPS9, MSH2, MSH6, MTA3, MTERF4, MTHFD2, MTIF2, MTX2, MXD1, MYL1, MYO1B, MYO3B, MYO7B, MYT1L, NAB1, NABP1, NAGK, NBAS, NBEAL1, NCK2, NCKAP1, NCKAP5, NCOA1, NDUFA10, NDUFAF7, NDUFB3, NDUFS1, NEB, NEMP2, NFE2L2, NFU1, NGEF, NHEJ1, NIF3L1, NLRC4, NMI, NOL10, NOP58, NOSTRIN, NPAS2, NPPC, NRP2, NRXN1, NT5C1B, NT5C1B-RDH14, NTSR2, NUP35, NXPH2, NYAP2, OBSL1, ODC1, OLA1, ORC2, ORC4, ORMDL1, OSBPL6, OSR1, OTOF, PAIP2B, PAPOLG, PARD3B, PASK, PAX3, PAX8, PCYOX1, PDE11A, PDE1A, PDE6D, PDIA6, PDK1, PECR, PELI1, PER2, PEX13, PGAP1, PHOSPHO2-KLHL23, PID1, PIGF, PIKFYVE, PJVK, PKDCC, PKP4, PLA2R1, PLB1, PLCL1, PLEK, PLEKHA3, PLEKHH2, PLEKHM3, PMS1, PNKD, PNO1, PNPT1, POLR1A, POLR1B, POTEF, POTEJ, PPIG, PPIL3, PPM1B, PPP1CB, PPP1R1C, PPP1R21, PPP3R1, PPP4R3B, PREPL, PRKAG3, PRKCE, PRKD3, PRKRA, PRPF40A, PSMD1, PSMD14, PSME4, PTCD3, PTH2R, PTPN4, PUM2, PUS10, PXDN, QPCT, QTMAN, R3HDM1, RAB10, RAB11FIP5, RAB1A, RAB3GAP1, RABL2A, RALB, RAMP1, RANBP2, RAPGEF4, RAPH1, RASGRP3, RBKS, RBM43, RBM44, RBM45, RBMS1, REEP1, REG3A, REL, RESP18, RETREG2, REV1, RFTN2, RFX8, RGPD1, RGPD2, RGPD3, RGPD4, RGPD5, RGPD6, RGPD8, RHBDD1, RHOQ, RIF1, RMDN2, RNASEH1, RND3, RNF103-CHMP3, RNF144A, RNF149, RNF181, RNF25, ROCK2, RPE, RPIA, RPL31, RPL37A, RRM2, RSAD2, RTKN, RTN4, RUFY4, SAG, SANBR, SAP130, SATB2, SCLY, SCN1A, SCN2A, SCN3A, SCN7A, SCN9A, SCRN3, SCTR, SDC1, SELENOI, SEMA4C, SEMA4F, SERPINE2, SERTAD2, SESTD1, SF3B1, SFT2D3, SFXN5, SGO2, SGPP2, SH2D6, SH3BP4, SH3RF3, SH3YL1, SLC16A14, SLC19A3, SLC1A4, SLC20A1, SLC25A12, SLC30A6, SLC35F5, SLC35F6, SLC38A11, SLC39A10, SLC3A1, SLC40A1, SLC4A10, SLC4A1AP, SLC4A5, SLC5A6, SLC5A7, SLC67A2, SLC8A1, SLC9A2, SLC9A4, SMARCAL1, SMC6, SMYD1, SNED1, SNRNP200, SNRPG, SNTG2, SNX17, SOCS5, SOS1, SOX11, SP100, SP110, SP140, SP140L, SP3, SPAG16, SPAST, SPATA31H1, SPATS2L, SPC25, SPDYA, SPEG, SPHKAP, SPOPL, SPP2, SPRED2, SPTBN1, SRBD1, ST3GAL5, ST6GAL2, STAM2, STAMBP, STAT1, STAT4, STK11IP, STK17B, STK36, STK39, STON1, STON1-GTF2A1L, STPG4, STRADB, STRN, SUCLG1, SULT1C2, SULT1C3, SULT6B1, SUMO1, SUPT7L, TACR1, TAF1B, TANC1, TANK, TBC1D8, TBR1, TCF23, TCF7L1, TET3, TEX261, TEX44, TFCP2L1, TFPI, TGFA, TGFBRAP1, TGOLN2, THADA, THNSL2, THSD7B, THUMPD2, TIA1, TIMCC, TLK1, TM4SF20, TMEFF2, TMEM131, TMEM150A, TMEM163, TMEM169, TMEM178A, TMEM182, TMEM185B, TMEM198, TMEM237, TMEM37, TMEM87B, TMSB10, TNFAIP6, TNP1, TNS1, TOGARAM2, TPO, TRABD2A, TRAK2, TRAPPC12, TRIB2, TRIP12, TRPM8, TSGA10, TSLIG2, TSN, TSPYL6, TTC21B, TTC27, TTC7A, TTL, TTLL4, TTN, TWIST2, TXNDC9, TYW5, UBE2E3, UBE2F, UBR3, UBXN2A, UBXN4, UGGT1, UGP2, UGT1A1, UGT1A10, UGT1A3, UGT1A4, UGT1A5, UGT1A6, UGT1A7, UGT1A8, UGT1A9, UNC80, UPP2, USP34, USP37, USP39, USP40, UXS1, VAMP5, VAX2, VIL1, VIT, VPS54, VRK2, VSNL1, VWA3B, VWC2L, WDCP, WDFY1, WDPCP, WDR12, WDR33, WDR35, WDR43, WDR75, WDSUB1, WIPF1, WNT10A, WNT6, XDH, XIRP2, XPO1, XRCC5, YIPF4, YWHAQ, ZC3H15, ZC3H6, ZC3H8, ZDBF2, ZEB2, ZFP36L2, ZNF142, ZNF385B, ZNF512, ZNF638, ZNF804A, ZNG1B, ZRANB3, ZSWIM2

Column: mmc1.xlsx-R12_13H2-Indian; mmc1.xlsx-R12_13H2-Human
Genes (199): ACTR2, ACVR1, ACVR1C, ADCY3, ADD2, AFTPH, AGAP1, ANXA4, AOX1, ARHGAP15, ARHGAP25, ARL6IP6, ARPC2, ASB1, ASB3, ATG16L1, ATG9A, ATP6V1E2, BMPR2, BOLA3, BOLL, C1QL2, CAB39, CACNB4, CAPG, CAVIN2, CCT7, CD28, CDC42EP3, CHST10, CMKLR2, CNRIP1, COA5, COL3A1, COPS7B, CREB1, CREG2, CSRNP3, CTLA4, CTNNA2, CUL3, CYBRD1, CYP1B1, CYP27A1, CYRIA, DDX1, DNAAF10, DNAJC10, DNAJC27, DPP10, DPP4, DYNC1I2, EHBP1, EHD3, EIF2AK2, EIF4E2, EIF5B, EMILIN1, EPCAM, EPHA4, ERCC3, ERLEC1, FAM161A, FBXO11, FOSL2, FOXN2, GFPT1, GORASP2, GPC1, GPD2, GTF3C3, HADHA, HPCAL1, HYCC2, ICOS, IDH1, IFIH1, IFT172, IKZF2, IL1A, IL1R2, ING5, INPP4A, INSIG2, ITGA6, ITGAV, KCNG3, KCNJ3, KIF3C, KLHL23, LANCL1, LBH, LYPD6, MBD5, MCM6, METTL21A, MFSD6, MGAT4A, MMADHC, MREG, MRPS9, MSH6, MTA3, MTX2, MXD1, MYO1B, MYT1L, NAB1, NCKAP1, NFE2L2, NHEJ1, NIF3L1, NMI, NOP58, NUP35, ODC1, OLA1, ORMDL1, PAIP2B, PDE1A, PDE6D, PDIA6, PELI1, PEX13, PID1, PKP4, PLCL1, PNO1, POLR1B, PPIG, PPM1B, PPP1CB, PREPL, PRKCE, PRKD3, PRKRA, PSMD1, PSMD14, PTPN4, QTMAN, RAB1A, RALB, RASGRP3, RETREG2, RFTN2, RND3, ROCK2, RPIA, RPL37A, RSAD2, RTKN, RTN4, SELENOI, SEMA4C, SERTAD2, SESTD1, SF3B1, SH3BP4, SLC19A3, SLC20A1, SLC25A12, SLC39A10, SLC4A10, SLC5A6, SLC8A1, SNRPG, SOCS5, SPATS2L, SPOPL, SPRED2, SPTBN1, ST3GAL5, STAMBP, STAT1, STRADB, SUMO1, TACR1, TANK, TEX261, TFPI, TIA1, TM4SF20, TMEM182, TNFAIP6, TRAK2, TTL, TXNDC9, UBE2E3, UBE2F, UGP2, UGT1A1, USP39, VAMP5, VPS54, WDSUB1, XPO1, XRCC5, YIPF4, ZC3H15

Column: mmc1.xlsx-R14H11-Indian_Gene
Genes (209): AAMDC, AASDHPPT, ACAT1, ACCS, ACER3, AKIP1, ALKBH3, ANKRD49, ANO3, AQP11, ARCN1, ARHGAP1, ART5, ASRGL1, ATP5MG, BACE1, BAD, BARX2, BMAL1, BSCL2, BTBD10, C2CD2L, CAPN1, CARS1, CASP12, CASP4, CBL, CCDC86, CCDC90B, CCND1, CD59, CDC42EP2, CFL1, CHID1, CHORDC1, CHRM1, CHRM4, CLP1, CLPB, COMMD9, CREBZF, CSTF3, CTNND1, CTSC, CTTN, CWC15, DCUN1D5, DDI1, DKK3, DLAT, DNAJC24, EED, EHD1, EI24, EIF1AD, ELF5, ELMOD1, F2, FADS2, FAM168A, FAM76B, FAU, FBXO3, FCHSD2, FEN1, FEZ1, FRMD8, FTH1, FZD4, GANAB, GAS2, GLYAT, GPR83, HARBI1, HINFP, HMBS, IL18, ILK, INPPL1, JAML, KBTBD4, KCNC1, KCNJ11, KDM2A, KMT5B, LAMTOR1, LGR4, LIN7C, LMO2, LPXN, LRTOMT, LTO1, MACROD1, MAP3K11, MED17, METTL15, MMP20, MPPED2, MRGPRX3, MRPL16, MRPL23, MRPL49, MS4A7, MTA2, MTMR2, NDUFC2, NDUFS3, NDUFS8, OR10G7, OR4D6, OR51A4, OR51E2, OR51G2, OR52M1, OR52W1, OR5A2, OR6M1, OR8K1, OR9I1, OSBP, OVOL1, PAAF1, PAFAH1B2, PATE2, PATE4, PAX6, PC, PDE2A, PELI3, PGAP2, PGM2L1, PGR, PHF21A, PICALM, PIWIL4, PLAAT3, PLAAT5, POLA2, PPME1, PRCP, PRPF19, PRR5L, PRSS23, PSMA1, PTPMT1, PTPN5, PTS, PYGM, QSER1, RAB30, RAB6A, RASGRP2, REXO2, RHOG, RIC3, RNF121, RNF141, RPS13, RRAS2, RRM1, SCN2B, SCN3B, SDHD, SERPINH1, SESN3, SIAE, SIRAL1, SLC1A2, SLC22A6, SLC22A8, SLC35F2, SLC37A4, SLCO2B1, SPCS2, SPON1, SSRP1, ST3GAL4, STIM1, STT3A, STX5, SWAP70, TAF1D, TBCEL, TCP11L1, THY1, TIMM8B, TMEM123, TMEM126A, TMX2, TOLLIP, TRAF6, TRIM21, TRIM22, TRIM29, TRIM3, TRIM34, TRIM44, TRIM5, TRIM6, TRIM68, TSG101, TSPAN18, TTC9C, UBASH3B, USP2, VPS26B, YIF1A, YPEL4, ZBTB16

Column: mmc1.xlsx-R14H11-Human_Gene
Genes (663): AAMDC, AASDHPPT, ABCC8, ABCG4, ABTB2, ACAD8, ACCS, ACCSL, ACER3, ACRV1, ACTN3, ADAMTS8, ADM, AGBL2, AHNAK, AKIP1, ALDH3B1, ALG8, ALG9, ALKBH3, ALKBH8, ALX4, AMBRA1, AMOTL1, AMPD3, ANAPC15, ANGPTL5, ANKRD42, ANKRD49, ANO1, ANO3, ANO5, AP2A2, AP5B1, APBB1, API5, APIP, APLP2, APOA1, AQP11, ARAP1, ARCN1, ARFIP2, ARHGAP1, ARHGAP20, ARHGAP32, ARHGAP42, ARHGEF12, ARHGEF17, ARL14EP, ARRB1, ASCL3, ASRGL1, ATG13, ATL3, ATM, ATP5MG, B3GNT6, B4GALNT4, BACE1, BARX2, BATF2, BBOX1, BCO2, BDNF, BEST1, BIRC2, BIRC3, BKGD, BMAL1, BRSK2, BSX, BTBD10, BTG4, BUD13, C11orf52, C11orf58, C11orf65, C11orf68, C11orf86, C11orf91, C11orf97, C2CD3, CADM1, CAPN1, CAPN5, CAPRIN1, CARS1, CASP1, CASP5, CAT, CATSPERZ, CAVIN3, CBL, CCDC15, CCDC179, CCDC34, CCDC73, CCDC81, CCDC83, CCDC88B, CCDC90B, CCKBR, CD44, CD59, CD82, CDCA5, CDON, CELF1, CEP126, CEP164, CEP295, CEP57, CFAP300, CFAP68, CHEK1, CHID1, CHKA, CHORDC1, CHRDL2, CHST1, CKAP5, CLCF1, CLMP, CLP1, CLPB, CNOT12, CNTN5, COPB1, CPSF7, CPT1A, CREB3L1, CREBZF, CRTAM, CRY2, CSKMT, CSRP3, CSTF3, CSTPP1, CTNND1, CTR9, CTSC, CTTN, CUL5, CWF19L2, DAGLA, DCDC1, DCHS1, DCPS, DCUN1D5, DDB1, DDB2, DDIAS, DDX10, DDX25, DDX6, DEAF1, DENND2B, DENND5A, DEPDC7, DEUP1, DGAT2, DGKZ, DIXDC1, DKK3, DLAT, DLG2, DNAJC24, DNHD1, DPF2, DPP3, DRD2, DSCAML1, DTX4, DUSP8, DYNC2H1, E2F8, EED, EEF1G, EFEMP2, EHD1, EHF, EI24, EIF3F, EIF3M, EIF4G2, ELF5, ELMOD1, ELP4, EML3, EMSY, ENDOD1, ESAM, ETS1, EXPH5, EXT2, F2, FADS3, FAM168A, FAM180B, FAM76B, FAR1, FAT3, FBXO3, FCHSD2, FDX1, FERMT3, FEZ1, FGF19, FGF3, FHIP1B, FIBP, FLI1, FNBP4, FOLH1, FSHB, FTH1, FUT4, FXYD2, FXYD6, FXYD6-FXYD2, FYRD1, GAB2, GAL3ST3, GALNT18, GANAB, GAS2, GDPD4, GDPD5, GLB1L2, GLB1L3, GLYATL1, GLYATL2, GPR83, GRAMD1B, GRIA4, GRIK4, GRM5, GTF2H1, GUCY1A2, H2AX, HARBI1, HBD, HBG2, HEPACAM, HEPHL1, HINFP, HIPK3, HMBS, HOATZ, HPS5, HSD17B12, HSPA8, HTR3A, HTR3B, IFITM10, IFT46, IFTAP, IGHMBP2, IGSF22, IGSF9B, IL10RA, IL18, IMMP1L, INCENP, INSC, INTS4, INTS5, IPO7, IRAG1, JAM3, JAML, JHY, KBTBD4, KCNC1, KCNJ11, KCNJ5, KCNQ1, KCTD21, KDM2A, KDM4D, KIAA1549L, KIF18A, KIRREL3, KMT2A, KMT5B, LARGE2, LBHD1, LDHA, LDHAL6A, LDHC, LDLRAD3, LGALS12, LGR4, LIPT2, LMO1, LMO2, LRP4, LRP5, LRRC32, LRRC4C, LRRN4CL, LRTOMT, LTBP3, LUZP2, MACROD1, MADD, MAJIN, MAML2, MAP3K11, MAP6, MAPK8IP1, MARK2, MCAM, ME3, MED17, METTL15, MICAL2, MMP13, MMP20, MMP26, MMP27, MMP3, MMP8, MOB2, MOGAT2, MPEG1, MPPED2, MRE11, MRGPRF, MRGPRX3, MRPL48, MS4A10, MS4A15, MS4A2, MS4A3, MS4A4A, MS4A6A, MS4A8, MSANTD2, MSANTD4, MTA2, MTCH2, MTMR2, MUC5B, MYBPC3, MYO7A, MYOD1, MYRF, NAA40, NAALAD2, NAP1L4, NARS2, NAT10, NAV2, NCAM1, NCAPD3, NCR3LG1, NDUFC2, NDUFC2-KCTD14, NDUFS3, NECTIN1, NELL1, NEU3, NFRKB, NKAPD1, NLRP14, NLRX1, NNMT, NOX4, NPAS4, NPAT, NR1H3, NRGN, NRIP3, NRXN2, NTM, NUCB2, NUMA1, NUP160, NUP98, NXPE1, NXPE2, NXPE4, OAF, OLFML1, OPCML, OR10A6, OR2AG1, OR51A4, OR51B5, OR5AP2, OR9Q1, OSBP, OSBPL5, OTOG, OTUB1, OVCH2, P2RX3, P4HA3, PAAF1, PACS1, PAFAH1B2, PAK1, PAMR1, PANX1, PARVA, PATE2, PATL1, PAX6, PC, PCF11, PCNX3, PCSK7, PDE2A, PDE3B, PDGFD, PDHX, PELI3, PGA3, PGA5, PGAP2, PGM2L1, PGR, PHF21A, PHLDB1, PHRF1, PICALM, PIK3C2A, PIWIL4, PKNOX2, PLAAT3, PLAAT5, PLEKHA7, PLET1, POGLUT3, POLD3, POU2AF1, POU2AF2, POU2F3, PPFIA1, PPFIBP2, PPME1, PPP2R1B, PPP6R3, PRCP, PRDM10, PRDM11, PRG3, PRMT3, PRPF19, PRR5L, PRRG4, PRSS23, PSMA1, PSMC3, PSMD13, PTPN5, PTPRJ, PTS, PYGM, QSER1, RAB30, RAB38, RAB3IL1, RAB6A, RAG1, RAG2, RASGRP2, RBM14-RBM4, RBM4, RBM7, RCN1, RCOR2, RDX, RELA, RELT, RHOD, RIC3, RNF121, RNF141, RNF169, RNF214, ROBO3, ROBO4, RPL27A, RPS3, RPS6KA4, RRAS2, RRM1, RRP8, RSF1, RTN3, RTN4RL2, SAA2, SAA2-SAA4, SAAL1, SAC3D1, SART1, SBF2, SC5D, SCGB1D2, SCGB2A1, SCN4B, SCUBE2, SCYL1, SERGEF, SERPING1, SESN3, SF1, SHANK2, SIAE, SIDT2, SIK2, SIK3, SIRAL1, SIRT3, SLC17A6, SLC1A2, SLC22A25, SLC22A9, SLC35C1, SLC35F2, SLC36A4, SLC37A2, SLC37A4, SLC43A1, SLC43A3, SLC5A12, SLC67A1, SLC6A5, SLCO2B1, SMCO4, SMIM35, SMPD1, SMTNL1, SNX15, SNX19, SORL1, SOX6, SPATA19, SPCS2, SPI1, SPINDOC, SPON1, SPTBN2, ST14, ST3GAL4, STARD10, STIM1, STIP1, STK33, STT3A, STX3, SWAP70, SYT12, SYT13, SYT7, SYT8, SYT9, SYTL2, SYVN1, TAF1D, TALDO1, TBC1D10C, TBCEL, TCN1, TCP11L1, TEAD1, TECTA, TENM4, TESMIN, TEX12, THYN1, TIMM8B, TKFC, TMEM123, TMEM126A, TMEM126B, TMEM132A, TMEM135, TMEM179B, TMEM218, TMEM25, TMEM258, TMEM41B, TMEM45B, TMEM9B, TMPRSS13, TMPRSS4, TMPRSS5, TMX2, TNNI2, TOP6BL, TP53AIP1, TP53I11, TPH1, TRAF6, TREH, TRIM22, TRIM29, TRIM3, TRIM34, TRIM44, TRIM48, TRIM49, TRIM49D1, TRIM49D2, TRIM5, TRIM51, TRIM6, TRIM6-TRIM34, TRIM64C, TRIM66, TRIM68, TRPC6, TSG101, TSGA10IP, TSKU, TSPAN18, TTC12, TTC17, TTC9C, TUB, TUT1, TYR, UBASH3B, UBE2L6, UBE4A, UBXN1, UCP2, UEVLD, USH1C, USP2, USP28, USP47, UVRAG, VPS11, VPS26B, VPS37C, VPS51, VSIG2, VSTM5, VWA5A, VWCE, WEE1, WNT11, WT1, XRRA1, YAP1, ZBED5, ZBTB16, ZBTB44, ZC3H12C, ZDHHC13, ZDHHC5, ZNF143, ZNF214, ZNF215, ZNF408, ZNRD2, ZPR1, ZW10

Column: mmc1.xlsx-R14H11-Indian; mmc1.xlsx-R14H11-Human
Genes (144): AAMDC, AASDHPPT, ACCS, ACER3, ALKBH3, ANKRD49, ANO3, AQP11, ARCN1, ARHGAP1, ASRGL1, ATP5MG, BACE1, BARX2, BMAL1, BTBD10, CAPN1, CARS1, CBL, CCDC90B, CD59, CHID1, CHORDC1, CLP1, CLPB, CREBZF, CSTF3, CTNND1, CTSC, CTTN, DCUN1D5, DKK3, DLAT, DNAJC24, EED, EHD1, EI24, ELF5, ELMOD1, F2, FAM168A, FAM76B, FBXO3, FCHSD2, FEZ1, FTH1, GANAB, GAS2, GPR83, HARBI1, HINFP, HMBS, IL18, JAML, KBTBD4, KCNC1, KCNJ11, KDM2A, KMT5B, LGR4, LMO2, LRTOMT, MACROD1, MAP3K11, MED17, METTL15, MMP20, MPPED2, MRGPRX3, MTA2, MTMR2, NDUFC2, NDUFS3, OR51A4, OSBP, PAAF1, PAFAH1B2, PATE2, PAX6, PC, PDE2A, PELI3, PGAP2, PGM2L1, PGR, PHF21A, PICALM, PIWIL4, PLAAT3, PLAAT5, PPME1, PRCP, PRPF19, PRR5L, PRSS23, PSMA1, PTPN5, PTS, PYGM, QSER1, RAB30, RAB6A, RASGRP2, RIC3, RNF121, RNF141, RRAS2, RRM1, SESN3, SIAE, SIRAL1, SLC1A2, SLC35F2, SLC37A4, SLCO2B1, SPCS2, SPON1, ST3GAL4, STIM1, STT3A, SWAP70, TAF1D, TBCEL, TCP11L1, TIMM8B, TMEM123, TMEM126A, TMX2, TRAF6, TRIM22, TRIM29, TRIM3, TRIM34, TRIM44, TRIM5, TRIM6, TRIM68, TSG101, TSPAN18, TTC9C, UBASH3B, USP2, VPS26B, ZBTB16

Column: mmc1.xlsx-R15H9-Indian_Gene
Genes (143): ABITRAM, ACO1, AIF1L, AK3, ALG2, ANGPTL2, ANP32B, APTX, AQP3, ARHGEF39, ATOSB, ATP6V1G1, AUH, B4GALT1, BICD2, BRD3, CAAP1, CCL19, CD274, CDC26, CDC37L1, CDK20, CDK9, CENPP, CKS2, CNTFR, CRAT, DAPK1, DBH, DCTN3, DIRAS2, DNAJC25, EEIG1, ELAVL2, EXOSC3, FAM219A, FAM78A, FBP1, FBP2, FKTN, FRRS1L, FUBP3, FXN, GALNT12, GKAP1, GLE1, GLIPR2, GNA14, GNAQ, GTF3C4, HACD4, HNRNPK, HSD17B3, HSDL2, JAK2, KIAA1958, KLF9, KLHL9, LCN1, LHX2, LPAR1, LRRC8A, MAMDC2, MED22, MED27, MOB3B, MTAP, NAA35, NAIF1, NFIL3, NIBAN2, NMRK1, NPR2, NTMT1, NTNG2, NTRK2, NUDT2, PALM2AKAP2, PDCD1LG2, PLAA, PLGRKT, PLPPR1, PMPCA, PRPF4, PSMB7, PTAR1, RAB14, RAD23B, RANBP6, RBM18, RC3H2, RCL1, RIGI, RMI1, RNF20, RORB, RUSC2, SEC61B, SH3GLB2, SHC3, SLC1A1, SLC25A51, SLC31A1, SLC71A2, SMU1, SNAPC3, SPTAN1, STOM, STOML2, STRBP, STX17, STXBP1, SURF4, SYK, TAL2, TBC1D13, TDRD7, TLE1, TLR4, TMEM215, TMEM252, TMEM38B, TMOD1, TNFSF15, TNFSF8, TOPORS, TOR1B, TOR2A, TRAF1, TRIM32, TRMT10B, TXN, UBAP1, UGCG, URM1, VAV2, VLDLR, ZBTB26, ZBTB5, ZBTB6, ZCCHC7, ZER1, ZNF189
